Paper: PMC8282271
Gene lists read by software from the paper's tables and supplementary files (Rummagene). Names were converted to human gene symbols, whatever the organism studied; row order is not kept.

Column: ACEL-20-e13362-s002.xlsx-Sheet1-Gene
Caption: among which the most significant variant was rs753381 in PLCG1 gene (p‐value: 0.0003, Table **S5**)  Table S5  Click here for additional data file
Genes (140): ABCA1 ABCG1 ADAM17 ADAM9 ADORA3 ADRA2A ADRB2 AP2A1 APC2 APH1B APLP2 ATF4 BDNF BMP1 C3 CALM3 CAMK2B CAMK2D CAV2 CCR2 CDHR1 CDHR2 CHRNA2 CHRNA4 CHRNA7 CHRNB1 CHRND CLSTN1 CR1 CR1L CUBN CYP2D6 DLG2 DRD5 DVL1 EFNA5 ENAH ENTPD7 EPHB1 EPHB6 F13A1 FARP1 FOS FRK FRZB GABRA3 GABRA6 GABRG1 GABRQ GBA1 GLIS1 GLRA2 GLRA3 GRIN2A GRM1 GRM5 GSTM1 HDAC3 HDAC4 HDAC5 HMGCR HSP90B1 HTR1E HTR3A HTR3D HTR4 HTR5A INSIG1 INSIG2 ITGB1BP1 ITM2A KAT5 LIPC LIPG LPL LRP1B LRP2 LRP3 LRPAP1 LTF MAGI2 MAPK15 MAPK4 MAPK8IP1 MAPK8IP2 MAPK8IP3 MAPK9 MBTPS1 NDE1 NEDD9 NPC1L1 NTRK1 NTRK2 NUCKS1 OPRK1 OPRM1 P2RX2 PAFAH1B1 PCDH10 PCDH12 PCDH15 PDE1B PIK3C2G PLCB1 PLCB3 PLCB4 PLCD3 PLCD4 PLCE1 PLCG1 PLCH1 PPARA PPARG PPM1E PPP2R1A PPP2R2D PRKCA PRKCB PRKCH PRKCZ PSEN2 PTGS1 RARB RELN SERPINA1 SERPINC1 SHC2 SHC3 SLC41A1 SORCS1 SPATA1 TF TFCP2L1 THBS2 TNK1 USP24 VNN1 YWHAE YWHAH YWHAZ

Column: ACEL-20-e13362-s001.xlsx-Data-Gene
Caption: and 12 variants were enriched in centenarians as compared to controls (Tables S6 and **S7**)  Table S7  Click here for additional data file
Genes (110): ADAM19 ADAM9 ADIPOQ ADORA1 ADRA1A ADRA2A ADRB2 APC2 APH1B APOH ATF4 BACE2 BDNF C3 CALM3 CAMK2A CAMK2B CAMK2D CAMK4 CAV2 CCR2 CETP CHRM5 CHRNA4 CLSTN1 CR1 CREB1 CREB3 CREB5 CUBN DRD1 DRD2 EGFR ENAH ENTPD7 EPHB6 ERBB2 FARP1 FOS FRZB GABRG1 GBA1 GHRL GRIA4 GSK3B HDAC4 HTR1D HTR3A HTR3B HTR3D HTR4 HTR5A HTR7 IL12B IL33 INSIG2 LIPG LPL LRP1B LRP2 LRPAP1 MAPK15 MAPK8IP1 MAPK9 NCSTN NGFR NOS1AP NPY NTRK1 NTRK2 NUCKS1 OPRK1 PCDH12 PCDH15 PDE1B PIK3C2G PLCB1 PLCB2 PLCB3 PLCB4 PLCD3 PLCD4 PLCE1 PLCG1 PLCG2 PLCH1 PLCH2 PPARG PPP2R1A PRKCA PRKCB PRKCE PRKCG PRKCH PRKCI PRKCQ PSEN1 PSEN2 PTGS1 RELN SERPINA1 SHC1 SHC2 SHC3 SLC41A1 THBS2 TRPC4AP USP24 YWHAH YWHAZ

Column: ACEL-20-e13362-s003.docx-0-A2M
Caption: In stage 1, we selected 568 candidate genes (Table **S1**)  Supplementary Material  Click here for additional data file
Genes (59): A2ML1 ABCA1 ABCB1 ABCG1 ABCG4 ABCG8 ABL1 ACADM ACAT1 ACE ADAM10 ADAM17 ADAM19 ADAM9 ADIPOQ ADORA1 ADORA2A ADORA2B ADORA3 ADRA1A ADRA1B ADRA1D ADRA2A ADRA2B ADRA2C ADRB1 ADRB2 ADRB3 AFTPH ALB ANKRA2 AP2A1 APBA2 APBB1 APBB1IP APBB2 APBB3 APC APC2 APH1A APH1B APLP1 APLP2 APOC1 APOC2 APOC3 APOE APOH APPBP2 ARMCX3 ARSB ATF2 ATF4 ATP13A2 ATXN1 AXIN1 AXIN2 BACE2 BDNF

Column: ACEL-20-e13362-s003.docx-0-BMP1
Caption: In stage 1, we selected 568 candidate genes (Table **S1**)  Supplementary Material  Click here for additional data file
Genes (59): BMPR1A BMPR1B BMPR2 BST1 C3 C5AR1 CALB1 CALHM1 CALM1 CALM2 CALM3 CALML3 CAMK1D CAMK1G CAMK2A CAMK2B CAMK2D CAMK2G CAMK2N1 CAMK2N2 CAMK4 CAMKK1 CAMKK2 CAMSAP1 CAND1 CASP1 CASP10 CASP12 CASP14 CASP2 CASP3 CASP4 CASP5 CASP6 CASP7 CASP8 CASP9 CAV1 CAV2 CAV3 CCR2 CD33 CDHR1 CDHR2 CDK5 CDK5R1 CDK5R2 CETP CFL1 CHRM1 CHRM2 CHRM3 CHRM4 CHRM5 CHRNA1 CHRNA10 CHRNA2 CHRNA3 CHRNA4

Column: ACEL-20-e13362-s003.docx-0-CHRNA5
Caption: In stage 1, we selected 568 candidate genes (Table **S1**)  Supplementary Material  Click here for additional data file
Genes (59): CHRNA6 CHRNA7 CHRNA9 CHRNB1 CHRNB2 CHRNB3 CHRNB4 CHRND CHRNE CHRNG CLEC3B CLSTN1 CPT2 CR1 CR1L CR2 CREB1 CREB3 CREB5 CRKL CST3 CTNNB1 CUBN CYP24A1 CYP2D6 CYP46A1 DAB1 DAB2 DAPK1 DCTN1 DDX1 DECR1 DGAT1 DKK1 DLG2 DLG4 DNAH1 DRD1 DRD2 DRD3 DRD4 DRD5 DTYMK DVL1 DVL2 DVL3 ECE1 EFNA5 EGFR ENAH ENTPD7 EPHB1 EPHB2 EPHB3 EPHB4 EPHB6 ERBB2 EVL F11

Column: ACEL-20-e13362-s003.docx-0-F12
Caption: In stage 1, we selected 568 candidate genes (Table **S1**)  Supplementary Material  Click here for additional data file
Genes (58): F13A1 FARP1 FASN FBXO7 FDFT1 FGF20 FITM2 FOS FRK FRZB FYN FZD1 FZD2 FZD8 GABBR2 GABRA1 GABRA2 GABRA3 GABRA4 GABRA5 GABRA6 GABRB1 GABRB2 GABRD GABRE GABRG1 GABRG2 GABRG3 GABRP GABRQ GABRR1 GABRR2 GABRR3 GALNT2 GALP GAPDHS GBA1 GC GHRL GHSR GIGYF2 GIPC1 GLI1 GLI2 GLI3 GLI4 GLIS1 GLRA1 GLRA2 GLRA3 GLRB GM2A GOLM1 GPR3 GRIA1 GRIA2 GRIA3 GRIA4

Column: ACEL-20-e13362-s003.docx-0-GRIK1
Caption: In stage 1, we selected 568 candidate genes (Table **S1**)  Supplementary Material  Click here for additional data file
Genes (59): GRIK2 GRIK3 GRIK4 GRIK5 GRIN1 GRIN2A GRIN2B GRIN2C GRIN2D GRINA GRM1 GRM2 GRM3 GRM4 GRM5 GRM6 GRM7 GRM8 GRN GSK3A GSTM1 HDAC1 HDAC10 HDAC11 HDAC2 HDAC3 HDAC4 HDAC5 HDAC6 HDAC8 HMG20A HMGCR HP HRH1 HRH2 HRH3 HRH4 HSP90B1 HTR1A HTR1B HTR1D HTR1E HTR1F HTR2A HTR2B HTR2C HTR3A HTR3B HTR3C HTR3D HTR3E HTR4 HTR5A HTR6 HTR7 HTRA2 HTT IDE IL1A

Column: ACEL-20-e13362-s003.docx-0-IL1B
Caption: In stage 1, we selected 568 candidate genes (Table **S1**)  Supplementary Material  Click here for additional data file
Genes (58): CXCL8 IL33 INSIG1 INSIG2 ITGA3 ITGA5 ITGB1BP1 ITM2A ITM2B ITM2C KAT5 KLC1 LCAT LDLR LDLRAD1 LDLRAD2 LDLRAD3 LDLRAP1 LEF1 LEP LIPA LIPC LIPG LNX1 LPL LRAT LRP1 LRP10 LRP11 LRP12 LRP1B LRP2 LRP2BP LRP3 LRP4 LRP5 LRP6 LRP8 LRPAP1 LRRFIP2 LRRK2 LTF MAGI2 MAOB MAPK1 MAPK10 MAPK11 MAPK12 MAPK13 MAPK14 MAPK15 MAPK3 MAPK4 MAPK6 MAPK7 MAPK8 MAPK8IP1 PCLAF

Column: ACEL-20-e13362-s003.docx-0-MAPK8IP2
Caption: In stage 1, we selected 568 candidate genes (Table **S1**)  Supplementary Material  Click here for additional data file
Genes (59): ICE2 MAPK8IP3 MAPK9 MAPT MBTPS1 MBTPS2 MCPH1 MMAB MME MMP13 MMP9 MSR1 MTHFR MTTP MVK MYD88 NAA15 NAA16 NAE1 NCSTN NDE1 NDEL1 NEDD4L NEDD9 NGFR NOS1AP NPC1 NPC1L1 NPC2 NPY NPY1R NR1D1 NR1H2 NR1H3 NR1H4 NTRK1 NTRK2 NTRK3 NUCKS1 OPRD1 OPRK1 OPRL1 OPRM1 OTC P2RX2 PAFAH1B1 PARK7 PCDH1 PCDH10 PCDH11X PCDH12 PCDH15 PCDH17 PCDH18 PCDH19 PCDH20 PCDH7 PCDH8 PCDH9

Column: ACEL-20-e13362-s003.docx-0-PCED1B
Caption: In stage 1, we selected 568 candidate genes (Table **S1**)  Supplementary Material  Click here for additional data file
Genes (59): PCK1 PCYT1A PDE1B PDE1C PDXK PEX5 PGBD1 PICALM PIK3C2A PIK3C2B PIK3C2G PIK3C3 PIKFYVE PINK1 PIP5KL1 PITX3 PLA2G2A PLA2G4A PLA2G6 PLAT PLAU PLAUR PLCB1 PLCB2 PLCB3 PLCB4 PLCD1 PLCD3 PLCD4 PLCE1 PLCG1 PLCG2 PLCH1 PLCH2 PLCL1 PLTP PM20D1 PON1 PPARA PPARD PPARG PPM1E PPM1F PPP2CA PPP2CB PPP2R1A PPP2R1B PPP2R2A PPP2R2B PPP2R2C PPP2R2D PRKCA PRKCB PRKCD PRKCE PRKCG PRKCH PRKCI PRKCQ

Column: ACEL-20-e13362-s003.docx-0-PRKCZ
Caption: In stage 1, we selected 568 candidate genes (Table **S1**)  Supplementary Material  Click here for additional data file
Genes (59): DISP3 PRNP PRUNE2 PSEN1 PSEN2 PSENEN PTCH1 PTCH2 PTCHD1 PTCHD3 PTGS1 PTGS2 PTH PZP RAP1A RAPGEF1 RARA RARB RASD1 RBP1 RELN RXRG SAA1 SAA2 SAA4 SCARB1 SERPINA1 SERPINC1 SERPIND1 SERPINE1 SERPING1 SET SFN SHC1 SHC2 SHC3 SHC4 SHCBP1 SHH SLC2A2 SLC41A1 SLC6A3 SMO SNCA SNCB SNCG SORCS1 SORCS2 SORCS3 SORL1 SORT1 SPATA1 SRC SREBF2 SYNJ2BP TCF7 TF TFAM TFCP2

Column: ACEL-20-e13362-s003.docx-0-TFCP2L1
Caption: In stage 1, we selected 568 candidate genes (Table **S1**)  Supplementary Material  Click here for additional data file
Genes (27): TFPI TFPI2 THBS1 THBS2 THRA TNK1 TPI1 TRIM8 TRPC4AP TSHZ1 TSHZ2 TSHZ3 UCHL1 USP24 VLDLR VNN1 WNT1 WNT3A WNT4 YWHAB YWHAE YWHAG YWHAH YWHAQ YWHAZ ZFP2 ZNF189

Column: ACEL-20-e13362-s003.docx-2-Gene
Caption: In stage 1, we selected 568 candidate genes (Table **S1**)  Supplementary Material  Click here for additional data file
Genes (16): CHRM5 CLSTN1 CREB5 FARP1 GRIK5 HTR3B LDLRAD1 NOS1AP NTRK1 NUCKS1 PRKCB PRKCH PSEN2 PTGS1 TFCP2 YWHAZ

Column: ACEL-20-e13362-s003.docx-2-Gene_1
Caption: In stage 1, we selected 568 candidate genes (Table **S1**)  Supplementary Material  Click here for additional data file
Genes (15): CAMK2B CASP5 CHRND CHRNG DRD1 FRZB ITGB1BP1 LIPG LRPAP1 OPRK1 PDE1B PLCD4 PPP2R1A PRKCI SLC41A1

Column: ACEL-20-e13362-s003.docx-4-Gene
Caption: In stage 1, we selected 568 candidate genes (Table **S1**)  Supplementary Material  Click here for additional data file
Genes (20): ADRA1A BACE2 CAMK2B EGFR GHRL HDAC4 HTR3B MAPK9 NOS1AP PLCB1 PLCB4 PLCG2 PLCH1 PRKCB PRKCH PRKCI PRKCQ RELN SLC41A1 YWHAZ

Column: ACEL-20-e13362-s003.docx-5-ADAM10
Caption: In stage 1, we selected 568 candidate genes (Table **S1**)  Supplementary Material  Click here for additional data file
Genes (39): ADAM17 ADCY1 ADCY10 ADCY2 ADCY3 ADCY4 ADCY5 ADCY6 ADCY7 ADCY8 ADCY9 ADRA1A ADRA1B ADRA1D ADRA2A ADRA2B ADRA2C ADRB1 ADRB2 ADRB3 APOE APP ARAF ATF2 ATF4 BACE1 BDNF BRAF CALM1 CALM2 CALM3 CAMK2A CAMK2B CAMK2D CAMK2G CAMKK1 CAMKK2 CH25H CHRM5

Column: ACEL-20-e13362-s003.docx-5-CHUK
Caption: In stage 1, we selected 568 candidate genes (Table **S1**)  Supplementary Material  Click here for additional data file
Genes (38): CLSTN1 CLU CR1 CREB1 CREB3 CREB5 CRK CRTC1 CRTC2 CRTC3 DRD1 DRD2 DRD3 DRD4 DRD5 EGF EGFR EIF4EBP1 FOS GCG GLP1R GNRH1 GNRH2 GNRHR GRB2 GRIK5 GSK3B HRAS HTR1A HTR1B HTR1D HTR1E HTR1F HTR2A HTR2B HTR2C HTR3A HTR3B

Column: ACEL-20-e13362-s003.docx-5-HTR3C
Caption: In stage 1, we selected 568 candidate genes (Table **S1**)  Supplementary Material  Click here for additional data file
Genes (39): HTR3D HTR3E HTR4 HTR5A HTR6 HTR7 IKBKB IKBKG IL18 IL1B IL1R1 IL1R2 IL6 IL6R JUN KRAS LIPG MAP2K1 MAP2K2 MAP3K5 MAPK1 MAPK10 MAPK11 MAPK12 MAPK13 MAPK14 MAPK15 MAPK3 MAPK4 MAPK6 MAPK7 MAPK8 MAPK9 MAPT MTOR MYD88 NFAT5 NFATC1 NFATC2

Column: ACEL-20-e13362-s003.docx-5-NFATC3
Caption: In stage 1, we selected 568 candidate genes (Table **S1**)  Supplementary Material  Click here for additional data file
Genes (38): NFATC4 NFKB1 NFKB2 NFKBIA NFKBIB NOS1AP NRAS NTRK1 NTRK2 NTRK3 NUCKS1 OPRK1 PDE10A PDE11A PDE1A PDE1B PDE1C PDE2A PDE3A PDE3B PDE4A PDE4B PDE4C PDE4D PDE5A PDE7A PDE7B PDE8A PDE8B PDPK1 PICALM PKN1 PKN2 PKN3 PLCB1 PLCB2 PLCB3 PLCB4

Column: ACEL-20-e13362-s003.docx-5-PLCD1
Caption: In stage 1, we selected 568 candidate genes (Table **S1**)  Supplementary Material  Click here for additional data file
Genes (39): PLCD3 PLCD4 PLCE1 PLCG1 PLCG2 PLCH1 PLCH2 PLCZ1 PPP2R1A PPP3CA PPP3CB PPP3CC PPP3R1 PPP3R2 PRKACA PRKACB PRKACG PRKAR1A PRKAR1B PRKAR2A PRKAR2B PRKCA PRKCB PRKCD PRKCE PRKCG PRKCH PRKCI PRKCQ PRKCZ PRKD1 PRKD2 PRKD3 PSEN1 PSEN2 PTGS1 PTPN1 PTPN11 RAF1

Column: ACEL-20-e13362-s003.docx-5-REL
Caption: In stage 1, we selected 568 candidate genes (Table **S1**)  Supplementary Material  Click here for additional data file
Genes (16): RELA RELB RPS6KA1 SH2B1 SH2B2 SHC1 SHC2 SLC41A1 SNCA SOCS3 TFCP2 TLR2 TLR4 TNFRSF1A TNFRSF1B YWHAZ

Column: ACEL-20-e13362-s004.xlsx-Sheet1-Gene
Caption: 0.05 and the most significant variant was rs1092331 in PRKCH gene (p‐value: 0.0001, Table **S9**)  Table S9  Click here for additional data file
Genes (162): ADAM10 ADAM17 ADCY1 ADCY10 ADCY2 ADCY3 ADCY4 ADCY5 ADCY6 ADCY7 ADCY8 ADRA1A ADRA1B ADRA1D APOE APP ARAF ATF2 ATF4 BDNF CALM3 CAMK2A CAMK2B CAMK2D CAMK2G CAMKK1 CAMKK2 CH25H CHUK CLSTN1 CLU CR1 CREB1 CREB3 CREB5 CRK CRTC3 DRD2 DRD3 DRD5 EGF EGFR FOS GCG GLP1R GNRH1 GRB2 GRIK5 HTR1A HTR1B HTR1D HTR1E HTR2A HTR2B HTR3B HTR3C HTR3D HTR3E HTR4 HTR7 IKBKB IL18 IL1B IL1R1 IL1R2 IL6R JUN KRAS LIPG MAP2K2 MAP3K5 MAPK10 MAPK12 MAPK13 MAPK15 MAPK4 MAPK6 MAPK7 MAPK8 MAPK9 MAPT MTOR NFAT5 NFATC1 NFATC2 NFATC3 NFATC4 NFKB1 NFKBIA NOS1AP NTRK1 NTRK2 NTRK3 NUCKS1 OPRK1 PDE10A PDE11A PDE1A PDE1B PDE1C PDE3A PDE3B PDE4A PDE4B PDE4C PDE4D PDE5A PDE7A PDE7B PDE8A PDE8B PICALM PKN1 PKN2 PLCB1 PLCB2 PLCB3 PLCB4 PLCD3 PLCD4 PLCE1 PLCG1 PLCG2 PLCH1 PLCZ1 PPP2R1A PPP3CA PPP3CB PPP3CC PPP3R2 PRKACA PRKACB PRKACG PRKAR1A PRKAR1B PRKAR2A PRKAR2B PRKCA PRKCB PRKCD PRKCE PRKCH PRKCI PRKCQ PRKCZ PRKD1 PRKD3 PSEN1 PTPN1 PTPN11 RAF1 RELA RELB RPS6KA1 SH2B1 SHC2 SLC41A1 SNCA SOCS3 TNFRSF1A TNFRSF1B YWHAZ
